Paper: PMC8005619
Source: Rummagene, which extracts columns of genes from supplementary tables. Genes are given as human symbols even where the study used another organism, and not in the table's order.

Column: fcimb-11-647992.nxml--Proposed_DNA_sensor
Genes (5): AIM2 DHX9 IFI16 TLR9 ZBP1
